Paper: PMC4615692
Gene lists read by software from the paper's tables and supplementary files (Rummagene). Names were converted to human gene symbols, whatever the organism studied; row order is not kept.

Column: v1.xml-Table_1-Receptors
Genes (14): ABCB11, CYP27A1, CYP7A1, CYP8B1, NR0B2, NR1H4, NR1I2, SLC10A1, SLC10A2, SLCO1B1, SULT2A1, UGT1A1, UGT1A3, VDR
